Paper: PMC5550424 (part 2 of 14)
Gene lists read by software from the paper's tables and supplementary files (Rummagene). Names were converted to human gene symbols, whatever the organism studied; row order is not kept.

Column: 41467_2017_212_MOESM4_ESM.xlsx-Hematlas-Genesets-KRT18
Caption: to compute the associations of each ncRNA with over 6000 gene sets18 (Supplementary Data **3**)  Supplementary Data 3
Genes (124): ACOT11, ACVR1C, ALS2CL, ANKRD33B, ANXA3, ARHGEF37, ARL4C, ARPP21, ASAH1, ASRGL1, ATF7, ATOH1, AURKB, BAALC, BCL2L11, BDH1, CAMK2N1, CASP2, CBX2, CCDC93, CCL4, CCR6, CD177, CD86, CDR2, CEBPD, CEP15, CFH, CIAO3, CLCNKA, CLIP2, COL9A2, CORO2A, CTNNBIP1, CTSZ, DDX5, DRC4, DUSP3, EBF1, F2R, FAXDC2, FCER1G, FNDC3B, FOXB1, FOXF2, GASK1B, GATA3, GCNT2, GIMAP5, GJC2, GOLGA6A, GPR83, GRB10, HOXA10, HSD3B2, ID2, IFITM1, IFITM2, IGLL5, IL2RA, IL7R, ISG20, ITPKA, KLRC3, LAPTM5, LIN7A, LTBP3, MEGF9, MGAT1, MLLT3, MPC1, MYLK, NKIRAS1, NLRC4, NTNG2, P2RX1, P4HB, PAQR7, PAQR9, PASK, PAWR, PCDH1, PDPN, PGLYRP1, PIK3AP1, PLOD2, PLS3, PPP2CB, PROS1, PVR, RAB11A, RAB13, RAB30, RB1, RBL1, REC8, RHAG, RHCE, S100A4, S100A9, SACK1A, SCAF8, SELP, SLC24A3, SLC25A10, SLC2A3, SOCS2, ST6GAL1, SYTL2, TAPBPL, TENT2, TLL2, TNFSF13B, TREML1, TRIB1, TRIM16, TUBB4B, UBR7, UCP3, UHRF1, UNCX, VAPA, ZKSCAN4, ZNF500

Column: 41467_2017_212_MOESM4_ESM.xlsx-Hematlas-Genesets-TUBB6
Caption: to compute the associations of each ncRNA with over 6000 gene sets18 (Supplementary Data **3**)  Supplementary Data 3
Genes (116): ACSM3, AMIGO1, AQP3, ATIC, ATOH8, ATP11A, B2M, B4GALNT2, BEND4, BLVRB, BTBD10, CAMK1, CARD9, CAV1, CCDC110, CD19, CD300LB, CD36, CD52, CD81, CD83, CDADC1, CDH1, CEACAM1, CLEC7A, CLIC4, CMTM4, CRISP3, CSDE1, CTNNA1, CX3CL1, CYP1B1, DLK1, DMKN, DNM3, DNMT3B, DZIP1, ERG, FNBP1, FUCA1, GABRD, GDF11, GHR, GIMAP5, GNAI1, GNLY, GPR18, GTSE1, GYPA, HARS2, HMG20B, HNMT, HOMER3, IL13RA1, IL17RA, IL6ST, IRF7, JAG1, KCNJ8, KLRK1, KMT2A, LDLRAD4, LILRA1, LMNA, MAN1C1, MATK, MBNL1, MMP9, MPL, MPZL1, MS4A1, MYO5C, NCF4, NEK2, NLRP1, NOTCH3, NT5DC3, PABPC1, PDGFB, PDXP, PLOD2, POLD3, PPP1R16B, PRDM2, PRKCD, PRKCQ, PROK2, PTGDR, RNF152, RUFY3, SCHIP1, SDC4, SDF2L1, SEL1L3, SELENOP, SH2B2, SH3BGRL2, SOCS2, SPINT2, SPIRE1, STON2, SYTL4, TAGAP, TAL1, TCEA3, THSD1, TMEM273, TNFSF13B, TPD52, TPRG1L, TXK, TYRO3, VCL, VSIR, ZBTB16, ZNF711

Column: 41467_2017_212_MOESM4_ESM.xlsx-Hematlas-Genesets-ZNF43
Caption: to compute the associations of each ncRNA with over 6000 gene sets18 (Supplementary Data **3**)  Supplementary Data 3
Genes (113): ACOX3, ADAM23, ANXA1, ARFGEF1, ATN1, ATP5F1C, ATP6V0A4, AVPR1A, BCAS1, BEND2, BEX1, C2CD2, CASD1, CCL23, CD33, CD40, CD52, CD79A, CES4A, CHD7, CLDN6, CLIC6, CNTFR, CORO1A, CPXM1, CRISPLD2, CXCR5, DAAM1, DALRD3, DDX39A, DIPK2A, DNAJB9, DNAJC6, DOCK1, DPYSL2, DSG2, ESAM, EVL, FGL2, FHL1, GAS2L3, GATA3, GFRA1, GNAI1, GNG12, GPM6B, GPR83, GRHL2, GSPT1, HAUS8, HLA-DQB1, HLF, HOXA10, HPGDS, HSPA14, HYOU1, IL10RA, INTS11, ITGA9, KCNH2, KCNK5, KIF16B, KIF20B, KIR3DL3, KRT18, LALBA, LAMC1, LIMS1, LRG1, MAPK11, MEF2A, MKNK2, MLLT3, MSH2, NPAS2, OLR1, P2RY10, PAK1, PCMTD1, PFKFB1, PNMT, PPP1R16B, PRKCQ, PROM1, PSAP, PTMS, PXMP2, RAPH1, RASSF4, RDM1, RNASE6, SCHIP1, SEC14L2, SGPP2, SH2D1A, SH2D5, SLC4A1, SNCA, SOX4, ST3GAL5, ST6GAL1, STRIP2, TARP, TBL1X, TENT5C, TLR4, TOPBP1, TPPP3, TTC7A, TULP1, VTI1A, XK, YIPF6

Column: 41467_2017_212_MOESM4_ESM.xlsx-Hematlas-Genesets-RPS24
Caption: to compute the associations of each ncRNA with over 6000 gene sets18 (Supplementary Data **3**)  Supplementary Data 3
Genes (113): ABCG2, ACP4, ADCY9, ADPRM, ALDH5A1, ANGPT1, ANXA3, AP3S1, APP, AQP3, ARF4, ATAD2, ATP5F1E, ATRNL1, AZU1, BMPR1A, C5AR1, CAMK1D, CCM2L, CD74, CD79B, CD83, CDK12, CEACAM1, CEBPD, CLIC2, CLIP3, CNN3, CRHBP, CTSL, CTSW, CYB5A, CYP27A1, DGKA, DNPH1, DRAM1, DSC2, ECHDC3, EEF1A2, ELF2, F13A1, FAM171A1, FAM20C, FBLN5, GATA1, GLT8D1, GP5, HACD1, HHAT, HIP1R, HJURP, HOXA9, HOXB6, IFITM3, IL1RN, IL7R, ITGB2, JAM2, KANK2, KANK3, KCNA5, KCNK17, KCNV1, KIF17, LAMP5, LEF1, LGALS3, LHX6, LILRB1, LRP2, MACROH2A2, MYBL2, NAALADL1, NAV1, NID1, NKG7, NR4A3, OIP5, OSBP2, PAQR6, PARP2, PHOX2A, PIEZO2, PKP2, PLIN4, PPP1R9A, PRELID2, PREX2, PTPRK, RAB4A, RAI14, RAPGEF3, RASGEF1B, RPA3, S100B, SERPINE2, SHTN1, SLC16A1, SMPDL3B, SNCA, SORL1, SPAG9, STXBP1, SULF2, TAB3, TAOK3, TMEM94, TMX3, TSPAN7, TTBK1, VOPP1, ZCCHC9, ZNF445

Column: 41467_2017_212_MOESM4_ESM.xlsx-Hematlas-Genesets-HNRNPAB
Caption: to compute the associations of each ncRNA with over 6000 gene sets18 (Supplementary Data **3**)  Supplementary Data 3
Genes (110): ADGRB3, ADGRG1, ANKRD53, ANXA11, AQP3, ARMCX2, ASAP2, ATP5MC2, BACH2, BTBD3, C1QL3, CCN5, CCR1, CD44, CD86, CD8A, CDC42BPG, CDH17, CELF2, CHAC1, CLEC1B, COBLL1, COL5A1, COX17, CRISPLD1, CSF1, CSF1R, CST7, CUX1, DGKA, DNAJB12, DST, ECPAS, EDEM1, EEF1AKMT3, ENAM, FAM89A, FBL, FGD5, FKBP1A, FLT3, GNA12, GUCY1B1, GYPB, HIP1, HIP1R, HJURP, HMGA2, HOXA1, HOXA9, HSPG2, IFITM1, IKZF3, IMPG1, INO80B, ITGAX, KIFC3, KL, KLF4, LMCD1, LPAR6, MAL, MMP8, MN1, MNDA, MNS1, MPZL2, MYOF, MYOM2, NDFIP1, NFATC3, OAS1, PALM, PBX3, PDE3A, PDGFD, PDZD8, PHLDB1, PIK3C2B, PLEKHD1, PLS1, POLE2, PRKAR2B, PRKCQ, PTGER4, PTP4A3, PXDN, RAD51, RALGPS2, RFESD, RGS19, RSAD2, SCD, SDC2, SH2D4A, SIRPB1, SLC40A1, ST6GAL1, SYNE2, TRAT1, TSPAN33, TSPAN5, TUFT1, USP12, VEGFA, VNN1, WDR1, XPA, ZBTB39, ZMYND8

Column: 41467_2017_212_MOESM4_ESM.xlsx-Hematlas-Genesets-HMGB2
Caption: to compute the associations of each ncRNA with over 6000 gene sets18 (Supplementary Data **3**)  Supplementary Data 3
Genes (109): ADAMDEC1, ADAMTS4, ADRM1, AK5, ALCAM, ANKRD6, ARPP19, ASPH, ATP5MJ, ATP6V1F, BABAM2, BCAT1, BLOC1S1, BTLA, C3AR1, CCL1, CCL3, CCL4, CCND1, CCR5, CCT2, CD28, CD59, CD83, CD93, CDC25B, CDC6, CDCA3, CDCA7, CEBPD, CELSR2, CGN, CHIT1, CLIP2, COL1A1, CTNNBL1, CTSV, CTTNBP2, DAB2, DACH2, DGKA, DPPA4, DUSP6, EEF1A2, ETV7, FADS1, FBXL16, FLNB, FOXD4L4, FXYD6, GAS2L1, GBP5, GFRA1, GJA5, HNMT, HOXA10, HOXA5, HOXD13, ICOS, ITK, ITM2A, KCNG1, KLF2, LBH, LCK, LILRB3, MAGI3, MEIS1, MIMS2, MNX1, NCKAP1, NDN, NKX3-2, NXPH4, OLFM1, PDE5A, PLS3, PRDM16, PRDX5, PTAFR, PTGDS, PTGS2, RAX, RGS9, RRM2, SCAND1, SH3BGRL2, SLC16A1, SLC24A4, SLC37A2, SMAD1, SOX6, SOX7, SPON2, STAT5B, TBC1D9, TECPR1, TEK, TGFBI, TLR4, TNK2, TNPO1, TRH, TRIM16, TYROBP, UGT2B28, VIM, VSTM1, YOD1

Column: 41467_2017_212_MOESM4_ESM.xlsx-Hematlas-Genesets-PTTG1
Caption: to compute the associations of each ncRNA with over 6000 gene sets18 (Supplementary Data **3**)  Supplementary Data 3
Genes (115): ABCC4, ADCY2, AKAP12, AKR1C3, ALG13, ALOX15, ANK1, ANXA3, ARAP3, ATP2A1, ATP5IF1, ATP8B4, BARX1, BASP1, BCL2, BPGM, BZW2, CALCA, CALD1, CBX5, CD2, CD22, CD74, CD79A, CDC45, CDK1, CERK, CFP, CHD7, CHI3L1, CHST1, CHST15, CLDN1, CLEC4A, COBLL1, CYTIP, DPYD, DUSP6, ENG, ENPP2, EPB41L4A, EPCAM, FCGR1A, FRMD4B, FSTL1, FYB1, GOLGA8H, GPR171, HAVCR2, HLA-DRB1, HNRNPLL, HOXA11, HSPA6, HSPB6, HSPE1, IL6R, JPT1, KCNK13, KLF5, KLF9, LEF1, LOXL3, LRIG1, LTF, MEX3D, MLLT3, MSRB1, MYO5C, NAP1L3, NCKAP5, NEIL1, NKG7, NKIRAS1, NOXRED1, NR6A1, ORAI2, PAX1, PF4, PIK3IP1, PIK3R6, PKD2, PRDM16, PRR15, PYROXD1, RASSF4, RCBTB1, RIBC1, RPGRIP1, S100A4, SATB1, SCO2, SCRN3, SDK2, SETDB1, SH2D1A, SHISA7, SLC9A9, SMC4, SOX6, ST8SIA1, SYNE2, SYNPO, TBX1, TCAIM, TFDP1, TNFRSF25, TOX, TRNP1, TRPC6, TSGA13, VEGFA, VPREB3, ZAP70, ZBTB16, ZNF532

Column: 41467_2017_212_MOESM4_ESM.xlsx-Hematlas-Genesets-IDH1
Caption: to compute the associations of each ncRNA with over 6000 gene sets18 (Supplementary Data **3**)  Supplementary Data 3
Genes (116): ACO2, ADCY2, ADGRE1, AMY1A, AP3B2, APP, AR, ARHGAP25, ATP2A3, AURKB, B3GNT8, BARX2, BBOF1, BCL2A1, BMI1, C1QTNF4, C1orf21, CACNA1D, CALR, CD163, CD96, CDC20, CDC25B, CDC6, CDK14, CDR2, CHD2, CHI3L1, CLDN1, CLEC10A, CLGN, CLN6, CSF2RA, CTSZ, CYP1B1, DCHS2, DCXR, DEPDC1, DOCK1, DTD1, DYDC1, EIF5, ELL3, FCER1G, FHL1, GALM, GNAI1, GP1BA, GPR171, GRB10, GRHPR, HLA-DRA, HOXA10, HOXA2, HPGDS, ICAM4, IL21R, IL6ST, INIP, ITGA2B, ITGA6, KDM5D, KLRC1, KPNA2, LARGE2, LDLRAP1, LEFTY2, LGALS3BP, LPGAT1, MCC, MMP2, MRPS30, MS4A4A, MTMR11, MYL6B, MYO5C, MYOF, NMUR1, P2RY13, PDGFC, PENK, PGF, PLBD1, PRICKLE1, PRKG1, PXDN, RAB27B, RASL12, RBP7, RIPK3, RSPO1, SERTAD4, SFMBT2, SLC15A3, SLC2A1, SLC38A5, SOCS2, SORBS1, SPRR2B, SPRY1, STX3, SUCLG2, SWAP70, SYNE1, TEX15, TLCD4, TNFSF4, TRERF1, TUBA4A, UBE2C, UCHL1, UMODL1, USP53, WRAP53, ZBTB39, ZNF467

Column: 41467_2017_212_MOESM4_ESM.xlsx-Hematlas-Genesets-DTL
Caption: to compute the associations of each ncRNA with over 6000 gene sets18 (Supplementary Data **3**)  Supplementary Data 3
Genes (105): ACSL1, AIM2, ANTXR1, AP2S1, APLN, ASGR2, B3GNT7, BCORL1, BLVRB, BMP2K, BNIP3L, BST2, C3AR1, CADM1, CAMK2A, CD101, CD1C, CD7, CD8A, CDH1, CELF5, CHST1, CHST2, CITED4, CLK2, COLEC12, CPM, CRISPLD2, CRYGD, CYTIP, DCUN1D4, DLK1, EDEM1, ELK3, ENPP4, ESPL1, EXO1, F2R, FBP1, FEZ1, FOCAD, GASK1B, GMPR, GSR, GYPB, HERC5, HLA-DQB1, HOXA11, HOXA3, IDH1, IFNGR2, IKZF3, IL21R, ILDR1, IQCK, ITGA7, KCTD12, KDM4B, KLF3, LCT, LEF1, LGALS3, LGMN, LRRC2, LTF, MACROD2, MAN1C1, MPL, MSH2, MYADM, MYH10, NDN, NT5M, NUSAP1, PBX1, PDE10A, PGLYRP1, PHACTR1, PMP22, PRF1, RAG2, RAMP3, RBPMS, RUNX3, S100Z, SDC4, SH2D5, SLC38A1, SNN, SOWAHA, SP140, SPANXD, SPAST, SPSB1, ST3GAL1, STAB1, TEX9, TMEM97, TNFRSF1A, TTK, USP8, VSIR, WFS1, WWTR1, ZNF467

Column: 41467_2017_212_MOESM4_ESM.xlsx-Hematlas-Genesets-HDAC2
Caption: to compute the associations of each ncRNA with over 6000 gene sets18 (Supplementary Data **3**)  Supplementary Data 3
Genes (110): ABTB2, ACOT7, ADGRL4, AKAP5, ALDH1A1, ANKRD13D, ANO6, APP, ATG13, BCLAF1, BEND4, BUB1, CADPS2, CAPRIN2, CAV2, CCDC68, CCR1, CD1E, CD2, CD34, CDC14B, CDC25C, CDC7, CDR2, CEACAM8, CEP55, CEP78, CES5A, CFD, CKAP4, CLCN3, CLNK, CNR2, COL5A1, CPXM1, CRYBA4, CSF2RB, CSNK1D, CTSD, CYP27B1, DMRT2, EPC1, FBP1, FGF11, FHL1, FNDC11, FOLR2, GALNT18, GATA2, GDF1, GSDME, HAS3, HLA-DPB1, HOXA3, HOXA4, HOXB2, HTRA1, IDH3A, IDS, IL1R1, IRF8, ISYNA1, LAMB4, LEF1, LILRB4, LTB, LY6H, LZTFL1, MAP3K8, MAP4K4, MMP28, MMP9, MTMR7, NDUFAF1, NECTIN3, NEK3, NFIL3, NRP1, NUDT11, OLIG2, PAQR9, PCNA, PCSK6, PNOC, PPFIA4, PSD3, PTPRM, RALGPS2, RANBP6, RASA1, RASGRP3, SAMD3, SCARA3, SIRPG, SLC14A1, SLC9A7, SOX1, SPIB, STXBP2, TFAP2D, TGFBR3, TIPIN, TM7SF3, TMEM200A, TMEM9, TUBB1, TYROBP, UHRF1, UROD, XKR5

Column: 41467_2017_212_MOESM4_ESM.xlsx-Hematlas-Genesets-CACHD1
Caption: to compute the associations of each ncRNA with over 6000 gene sets18 (Supplementary Data **3**)  Supplementary Data 3
Genes (107): ABRAXAS1, ADGRG5, AIF1, ALOX12, APP, AR, ARMCX1, B3GAT1, BCAN, BEND5, BHLHE41, BIRC2, BMP2K, BST1, CA2, CALD1, CALR, CBX6, CCL3L1, CCR2, CD160, CD163, CD28, CD6, CD81, CD8B, CDR2, CFTR, CHST15, CKAP2, CLDN1, CLK4, CNGA1, CPA3, CREB1, CSGALNACT1, CTSS, DGAT1, DKK1, DMRTA2, DOCK9, DSCC1, EDAR, EEF1A1, EGFL7, EHD3, ERG, FKBP14, FUOM, GAS6, GPC1, GTF2H2C, GZMB, HMGB3, HOXA2, HOXA4, HOXA5, HSPB1, HVCN1, HYAL3, ICAM4, ID2, IL2RB, ILDR2, KIF2C, LCP1, LY86, MAP3K7, MAP3K8, MEGF6, MLLT6, MMP8, MOAP1, MSRB3, NCK1, OTX2, PBK, PLAUR, PPBP, PSKH1, RAB30, REEP1, RGS2, RHOBTB3, RNF213, RNF220, RPL7, S100A9, SFXN3, SLC25A37, SLC34A1, SLC35F2, SMC2, SORL1, SPAG8, SPOCK2, SPP1, SPRY1, TAL1, TLE1, TMEM135, TREML1, TRH, TRIM23, VPREB3, WFDC1, ZNF430

Column: 41467_2017_212_MOESM4_ESM.xlsx-Hematlas-Genesets-NANOG
Caption: to compute the associations of each ncRNA with over 6000 gene sets18 (Supplementary Data **3**)  Supplementary Data 3
Genes (103): ABCG4, ADGRG1, ALAS1, ALOX5, AP1S2, ARHGEF10L, ARL3, BAALC, BASP1, BCL11A, BHMT2, BIVM, BLK, BLM, C11orf96, CALN1, CCL23, CCNB2, CD1A, CD2, CD200, CD300A, CD53, CD74, CD79A, CD79B, CEACAM8, CHIC1, CIITA, CLEC12B, CLN5, COQ8A, CSRP2, CYBB, DCAF12L1, DGAT2, DNTT, DSC2, EBF1, FAM171B, FOXA1, GAMT, GLDC, GLIPR1, GPR174, GYG2, GYPC, HLA-G, HMBS, HOXA5, HOXA6, HOXB3, HOXD9, IER3, IGFBP4, IPCEF1, IQGAP2, ITGAX, JMJD1C, KIF16B, KYAT3, LGALS1, LGALSL, LINGO2, LRRTM1, MANF, MECOM, MFAP3L, MNDA, MSH6, MZB1, NEDD4L, NFIL3, NKIRAS1, NKX6-2, NTRK1, OLFM4, P2RX5, PF4, PIM1, PREX2, RAB27B, RANGAP1, RAPGEF6, RHAG, RHBDL2, SAMD11, SAR1B, SELENOP, SERPINB8, SLAMF1, SLC25A26, SNORC, SOX17, SP140, SPTLC1, STEAP1, STEAP3, SUGP2, SYTL4, THEMIS, TMCC2, TXK

Column: 41467_2017_212_MOESM4_ESM.xlsx-Hematlas-Genesets-GSX1
Caption: to compute the associations of each ncRNA with over 6000 gene sets18 (Supplementary Data **3**)  Supplementary Data 3
Genes (108): ADAMTS5, ADGRG6, ADM, AK4, ARPP21, ASNS, ATP1B1, BCL2L11, BLM, BMI1, CARD6, CASP8AP2, CCDC102A, CD6, CENPA, CHRM3, CLEC4D, CNOT4, CRIPTO, CTSC, CTXN1, CX3CR1, DACH1, DEFA3, DERL1, DOCK5, DPF3, DSTN, EDA2R, ELAPOR1, EPCAM, EXO1, FADS2, FAM169A, FCRL1, FCRL2, FGD2, G0S2, GATA2, GIMAP4, GPR153, HOXA6, HOXA7, HOXB6, ID3, IGLL1, IL13RA1, ITLN1, ITM2B, KIF15, KIF5A, KPNA6, KYNU, LCP1, LGALS3, LPXN, LRAT, LRFN3, LRMDA, LY6G6F, MAL, MEIS1, MEX3C, MLLT3, MTARC2, MYBL2, MYO1D, NCAPD2, NCF1, NEUROG1, NID1, NMNAT3, NTF4, OBSL1, OLFM1, PBX3, PCYT1A, PDCD2L, PDE10A, PDLIM1, PPP1R9A, PREB, PRKAG1, PROS1, RAB27B, RAVER2, RPS13, RRM2B, SEL1L3, SIGIRR, SIRPB1, SLC25A37, SLC39A3, SMC4, SOCS2, SPOCK2, SPON2, STIM2, STMN1, TC2N, TLX2, TNFAIP2, TRIM9, UBE2O, WNT2, ZAP70, ZFR, ZNF304

Column: 41467_2017_212_MOESM4_ESM.xlsx-Hematlas-Genesets-ARL5B
Caption: to compute the associations of each ncRNA with over 6000 gene sets18 (Supplementary Data **3**)  Supplementary Data 3
Genes (96): ADCY2, ADRB2, ALDH1B1, ANK1, ANKRD6, ATP2B1, AURKA, BEX1, BHLHE41, BMP6, BRD8, C16orf46, CARMIL2, CBS, CCR5, CD226, CD40, CHST7, CLEC4E, CNOT6, CNRIP1, CXCL1, CYP2S1, CYP2U1, DACH1, DDAH1, DLGAP5, DUSP6, EFHD1, EPB41, FABP4, FAM3C, FBP1, FCGR1A, GJC2, GNAZ, GUCY1A1, HIGD1A, HLA-DRB1, HMBS, HMGN5, HMMR, HOXA9, HP, HSPA1A, IFITM1, IGSF3, IPCEF1, JARID2, KIF11, LGALS2, LGALS3, LILRB3, MAP3K8, MECOM, MLLT3, MPO, MS4A3, MYCN, MYCT1, NCF1, NCR1, NUDCD3, NUMB, P2RY1, PACS1, PKIG, PLCB4, PLD3, PLEKHO1, PLIN5, PLS3, PRF1, PTGER4, PTPN4, PYCARD, RASGRF2, RBPMS, RGS2, RHPN1, SAMD14, SCO2, SEMA6D, SERTAD2, SIPA1L1, SIX6, SLC18A2, SNX10, TIAM1, TJP2, TLX1, TNFAIP2, TRIM67, USP1, WDHD1, ZFHX3

Column: 41467_2017_212_MOESM4_ESM.xlsx-Hematlas-Genesets-SRSF7
Caption: to compute the associations of each ncRNA with over 6000 gene sets18 (Supplementary Data **3**)  Supplementary Data 3
Genes (105): ALDOC, ANKFY1, APAF1, ARAP3, ATF7IP2, BABAM2, BACH2, BHLHE23, BIRC3, BMP8B, CALD1, CAMP, CASP12, CD109, CDC14A, CDCA2, CHRDL1, CHST13, CLDN14, CLEC10A, CLEC5A, CLEC7A, CLSPN, CMKLR1, CPPED1, CRISP3, CSF2RA, CTSS, DDHD2, DGKA, DMKN, DPPA4, EDNRA, ELAVL3, ENTPD6, EPHB3, EPHB4, FAM89B, FBXL2, FRMD4B, GBP2, GJA1, GNG2, GOLGA8B, HACD1, HOXB2, IFI6, IGF2BP2, IL10RB, IL4I1, IRF4, ITGAM, KDM2A, KIR2DS2, KLF1, LEPR, LONP1, LPAR6, MAL, MEGF9, MEIS1, MGLL, MMP28, MYLK, NANOG, NCAM1, NOL3, NRIP3, P2RX4, PDGFC, PHOX2B, PIP5K1B, PRDX1, PTPRD, QPRT, RAB34, RRM2, RUNDC3A, SAGE1, SAP30, SATB1, SETDB1, SGCE, SIT1, SLC6A5, SLCO4A1, SOCS1, SOD1, ST8SIA5, STAT1, TCAF1, TCEAL9, TENT5C, TERF1, THBS1, TLE2, TLR8, TMEM156, TMEM218, TRAF3IP3, TRO, VGLL4, WSCD2, YPEL4, ZNF365

Column: 41467_2017_212_MOESM4_ESM.xlsx-Hematlas-Genesets-LEFTY1
Caption: to compute the associations of each ncRNA with over 6000 gene sets18 (Supplementary Data **3**)  Supplementary Data 3
Genes (101): ABHD11, AGBL1, ALDH1A1, ANK1, APOBEC3H, ARG1, ARHGAP10, ATOH8, B3GNT5, BHLHE22, BMPR1B, BRIX1, C3, CCL3, CD9, CDCA5, CDCA8, CLEC12B, CLEC7A, CPXM1, CR1, CSAD, CTNNAL1, DGAT2, DHFR, DLGAP5, DUSP3, DYNLT1, EIF6, ELAVL4, ELP4, ENPP5, EZR, FFAR3, FGD5, FGF13, FLVCR2, FOXA3, GCNT1, GLB1, GLS, GNG7, GZMH, HHEX, HMGA2, HMMR, HOPX, HOXB3, ICA1, IFI27, IFITM1, IGLL1, JAM2, KCTD12, KIR2DL2, KMO, LCK, LRMDA, LRRN3, LTBP3, MAL, MEIS1, MME, MRPL34, MSRB3, NFKBIA, NKX6-2, NOSIP, NPR3, NR4A2, NUDT10, OR1L6, OR6C4, OTX1, OXCT2, PANX2, PDE5A, PDGFD, PLK3, POLA1, PPP1R16B, PPP2R5A, PRKAR2B, RHD, SAMD4A, SAMHD1, SEL1L3, SIRPA, SYNGR1, TBXA2R, TCF3, THPO, TIMP2, TMEM229B, TNFRSF17, TNFRSF21, TYROBP, UBR5, UGCG, VAV3, ZNF469

Column: 41467_2017_212_MOESM4_ESM.xlsx-Hematlas-Genesets-NASP
Caption: to compute the associations of each ncRNA with over 6000 gene sets18 (Supplementary Data **3**)  Supplementary Data 3
Genes (99): ABTB3, ADAM28, AKAP19, ALKAL1, ALOX5, APOBEC3A, APOC1, ARHGAP24, ATP11A, ATP2B1, BMP4, CACYBP, CCL3L3, CD22, CD36, CD38, CD53, CDAN1, CDC14A, CDC42EP2, CHAF1B, CLEC14A, CMYA5, CRISPLD2, CSTA, CUL2, CUL5, CXCR6, CYP4F12, DDX6, DHRS3, DHRS9, DTX4, DUSP10, ECT2, ENAH, ERG, ETS1, FCGR1A, FGFR1, GNAI1, GNGT2, GP1BA, GPR171, GRTP1, HOPX, HOXB4, IL13RA1, IRX5, ISG20, ITSN1, IZUMO1, JAM3, KAZN, KCNH6, KLHL14, KRTAP10-8, LDB2, MAP1A, MMP25, MMP28, MPPED2, MTHFD1, NECTIN2, NODAL, NRP1, PEA15, PLA2G12B, PLA2G4C, PLA2G7, PLXNC1, PSMD14, PTCD2, PTPN1, PYGL, RAB6C, RAG1, REPS2, RFNG, RPLP1, SCD5, SLC2A9, SLC39A10, SMARCA1, SNPH, SNX10, SURF2, TGFA, TM9SF4, TNFSF4, TNP2, TRO, TRPC6, TRPS1, TSPAN8, TUBB1, VEZT, WFDC2, ZNF43

Column: 41467_2017_212_MOESM4_ESM.xlsx-Hematlas-Genesets-IFITM1
Caption: to compute the associations of each ncRNA with over 6000 gene sets18 (Supplementary Data **3**)  Supplementary Data 3
Genes (101): AKT1, ALDH3A2, ATP2B3, B2M, BLVRB, BMP6, BRIP1, C14orf132, CANX, CCL20, CCL3, CD19, CD28, CD5, CDK12, CEBPD, CFD, CFP, CLEC1A, CRISP3, CRK, CRMP1, CSF3R, CSTB, CXCR4, CYB5R4, DEPDC1B, DLAT, DLG3, DUOXA1, EBI3, EPHA2, ERCC6L, ETS2, F11R, F2RL2, FGR, FLT3, FUT4, GAS7, GPM6B, GPX1, HIF3A, HMGA2, HOXB5, HS6ST2, IGFBP2, IL13RA1, IL31RA, KIF23, KLRD1, LRP1, MAGED2, MAK, MAP3K14, MICALL2, MPV17L, MYBL1, NAALADL1, NAP1L3, NDUFB8, NME2, NOG, NOSIP, NR3C1, NRP2, NSG1, NUCB2, OASL, PHC1, PRTFDC1, RBPMS, RGL3, RPL13, RYR3, SATB1, SCML2, SCRIB, SCRN1, SGK1, SLAMF1, SLC2A1, SLC8A1, SNCA, SPTB, TBC1D2, TBX21, TBXAS1, TCF7, TEAD3, TLR10, TMEM141, TSC22D1, TTC38, UAP1L1, UHRF1, VNN1, VPREB3, VSIG4, WTAP, ZNF521

Column: 41467_2017_212_MOESM4_ESM.xlsx-Hematlas-Genesets-KIF4A
Caption: to compute the associations of each ncRNA with over 6000 gene sets18 (Supplementary Data **3**)  Supplementary Data 3
Genes (95): ABCB4, ADA, ALDH7A1, ANGPT1, APOC2, ARHGAP6, ARMCX1, ATP7B, AXIN2, BIRC3, BMP7, C1orf21, CASP12, CAVIN2, CBX3, CCDC80, CD1D, CD302, CD34, CLDN15, CLEC1B, CLEC4A, CORO1A, CSPG4, CYBB, DNTT, E2F8, ERRFI1, EYA2, FAM124B, FAS, FNBP1, FREM1, GALNS, GIMAP2, GNAZ, GPR171, HLX, HMMR, HOXB6, IGDCC4, IQGAP2, KLHL24, LAT, LGALS1, LGALS3BP, LMNA, MACF1, MAP3K20, MPO, MYH11, NLRP1, NR4A2, NUDT11, PF4V1, PHKA1, PIM1, PIPOX, PLAUR, PPARG, PRKCD, PRR5L, PTGIR, PTGS2, RFLNB, RGS20, RPL29, RPN2, S100A8, SH2B2, SLC38A11, SLC49A4, SLPI, SOCS2, SOX6, SRRM4, SV2B, TADA1, TCEA3, TCEAL2, TFR2, TMEM43, TMEM88, TOP2A, TPPP3, TRO, TTPA, TUSC1, TYRP1, UBE2C, VAMP8, VCX3A, VLDLR, ZC3H12D, ZC3H7B

Column: 41467_2017_212_MOESM4_ESM.xlsx-Hematlas-Genesets-PITX2
Caption: to compute the associations of each ncRNA with over 6000 gene sets18 (Supplementary Data **3**)  Supplementary Data 3
Genes (94): ABCC3, ADAMTS5, ANKLE2, AP3M1, ASAP2, AURKA, AUTS2, BCAT1, C1QTNF12, CADPS2, CAVIN2, CBX5, CCHCR1, CCL18, CCND1, CD69, CD79A, CD9, CDK18, CENPQ, CLDN23, CLEC2D, CLEC4A, CLEC4E, CPT1B, CRHBP, CSF1R, CYBB, CYP4B1, DARS1, DPYSL2, EFNA1, ERICH5, ESCO2, FAM25A, FBXL8, FNBP1L, FOXO1, FZD2, GASK1B, HBA1, HOXA3, HOXB7, HOXC12, HSPA1B, ICAM1, IL11RA, IL17D, ITPR2, KBTBD11, KIAA0513, KIR3DL1, L3MBTL1, LLGL2, MAGT1, MGAM, MMP9, MPDZ, MRPL33, MX1, MYCT1, MYL4, MZB1, NRG1, NSG1, NTRK1, OR8D2, PALM2AKAP2, PCCB, PDE6A, PLCH1, PLSCR1, PPP1R16B, PRR14, RASSF3, RFC5, RNASE3, RUVBL2, SAXO6, SLC44A4, SLC7A5, SMG7, SOCS2, SORD, SPP1, STIM2, TBX5, TGM5, TMEFF2, TPSG1, TRIM2, ZBTB46, ZNF101, ZNF280A

Column: 41467_2017_212_MOESM4_ESM.xlsx-Hematlas-Genesets-PSMA3
Caption: to compute the associations of each ncRNA with over 6000 gene sets18 (Supplementary Data **3**)  Supplementary Data 3
Genes (92): ADAP2, ADGRG2, ALOX5AP, ARFGEF1, ARHGAP24, B4GALNT3, BACE1, BFSP2, BUB3, CAMK1, CAVIN1, CCND1, CD160, CD1D, CD74, CD8A, CDC42EP5, CDH1, CLASP2, CLEC12A, CLEC4G, CLEC7A, CLTRN, COQ8A, DALRD3, DCTN4, DGAT1, DIP2C, DPF3, DST, ECHDC2, EMP1, FASLG, FHIP1B, FRMD4B, GDA, GMPR, H2AC12, HOPX, HOXB9, HPGD, IGFL2, KIT, LAT, LCK, LRRC26, LRRK2, LYNX1, MKRN1, MTMR11, NAGA, NAP1L1, NAP1L2, NDUFB6, OR11H4, P2RY12, PDZK1IP1, PI4KA, PLXNC1, PMAIP1, POU5F1, PRH1, PROM1, PSRC1, PTGR3, RAB38, RAD23A, RCN1, RHOC, RO60, RRAS2, S100A2, S100A6, SESN2, SGMS2, SH2D2A, SLIT3, SOD2, TBC1D16, TBX21, TCN1, TDRD6, TMEM255A, TNFAIP6, TNFRSF4, TNFSF10, TNFSF4, TRIM31, TSC22D2, TUBB2B, UBASH3A, ZNF334

Column: 41467_2017_212_MOESM4_ESM.xlsx-Hematlas-Genesets-TNNT1
Caption: to compute the associations of each ncRNA with over 6000 gene sets18 (Supplementary Data **3**)  Supplementary Data 3
Genes (97): ACAP1, ADCY3, ADD2, AKR7A2, ALDH1A1, ANLN, APOBEC3H, ARHGEF10, ARPP21, ASPRV1, ATG13, ATP9A, AZU1, BATF2, BIRC3, C1QL4, CAMK2B, CAMP, CAV1, CCNI, CD22, CD5L, CDC50A, CDO1, CHD7, CLDN5, CLEC9A, CLGN, CPA3, CTSZ, CUL1, DCUN1D1, DDAH1, DGAT2, DIPK1B, DLX2, DNAJA4, DPP4, EDARADD, ELMOD1, FADS2, FCRLA, FDX1, GABBR2, GARIN3, GCNT2, GFRA1, GLRA1, HCAR3, HSD17B4, IGSF5, IKZF4, IL11RA, IRF6, ITGA6, KANK2, KLRC4, LEPR, LGALS1, MAP3K7, MCTP1, MIGA1, MLKL, MRPS18B, NCKAP1, NRG1, OAF, OLFML2B, PDE8B, PDGFC, PGM1, PHGDH, PLAAT3, PLXDC1, PPP1R15B, PRDM16, PRXL2A, PTGIR, RBPMS, RPS16, RTN4, SACK1D, SELENOP, SH2D1A, SLAMF7, SLC25A38, SLC43A2, SLC6A8, SOCS2, TASP1, TBX2, TBX5, TLR2, TMEM9B, TMTC1, TMTC2, TTC14

Column: 41467_2017_212_MOESM4_ESM.xlsx-Hematlas-Genesets-RCC2
Caption: to compute the associations of each ncRNA with over 6000 gene sets18 (Supplementary Data **3**)  Supplementary Data 3
Genes (93): ABCC8, ADAM15, ANKRD28, AZU1, BEX5, CALN1, CAPG, CAVIN3, CBX2, CCR1, CCT3, CD14, CD2, CD93, CDK5R1, CDK5R2, CDS1, CLIC5, CX3CR1, DDAH1, DMXL2, DZIP1L, EBNA1BP2, EFNB1, EPHB2, EVX1, EYA1, FAR2, FAS, FCER2, GINS1, GPM6B, H2BC5, HBA1, HCK, HDAC9, HEY1, HLA-DQA1, IL17C, IL36A, KCNIP3, LAMA2, LBR, LEFTY1, LEPROTL1, LGALS8, LPL, MAFB, MGAT4A, MLLT3, MMUT, MUTYH, NAA38, NAP1L2, NEU1, NIBAN3, NIPAL3, NPR3, NTRK1, OCM2, PAQR8, PLBD1, PLD4, PLK4, PLXDC2, PNPLA4, PTGDS, RAB30, RARG, RHCE, RMP64, RWDD3, SERPINI1, SF1, SIPA1L2, SLC4A3, SMAD7, SPNS3, SPRR2E, STEAP3, STS, TACSTD2, TBC1D8, TMSB4X, TNNI2, TPBG, TRIM35, TSPAN33, TXNIP, VAMP4, WDR91, ZC3H12C, ZNF774

Column: 41467_2017_212_MOESM4_ESM.xlsx-Hematlas-Genesets-GJA1
Caption: to compute the associations of each ncRNA with over 6000 gene sets18 (Supplementary Data **3**)  Supplementary Data 3
Genes (95): ABCA9, ADAM22, ADGRG6, ADM, ALYREF, ANXA1, ASGR1, ATP9A, BIRC5, CABLES1, CCT4, CD1C, CD79B, CDK9, CIMAP1B, CKAP5, CKB, CLEC6A, CLMN, COPZ2, CPM, CRACD, CTSH, DARS1, DDIT4, DNMT3B, DPP4, DUSP6, ELK4, ESAM, F5, FBP1, FOXA1, GBP5, GOLGA1, GUCY1A1, H4C4, HAL, HBA2, HCFC1R1, HDAC11, HEG1, IDE, IGFBP7, IQGAP2, ITGAL, JAG1, KIF23, MICAL1, MLKL, MMP2, MRPL37, MUCL3, MYCT1, NDRG4, NGB, NR2F6, PASK, PCDH9, PDCD7, PDX1, PLEKHA5, PLPP3, PRKCH, PSMD9, PTGS2, QPCT, RAPH1, RBBP5, RBBP6, RIN2, RNASE3, RPS4X, RTN2, S100A4, SCN3A, SGK1, SLC23A2, SLC38A1, SLPI, SNX8, SORL1, SPECC1, SPIB, SPNS3, TBC1D16, TF, TIE1, TLE1, TNNT2, TPP1, TRAF3IP3, TWSG1, UBASH3A, VPS13C

Column: 41467_2017_212_MOESM4_ESM.xlsx-Hematlas-Genesets-GNL3
Caption: to compute the associations of each ncRNA with over 6000 gene sets18 (Supplementary Data **3**)  Supplementary Data 3
Genes (94): ABCA5, ABCC4, AP1S2, ARHGAP26, ASPNAT, BLZF1, CA1, CACNA2D1, CAPN7, CARD16, CCR1, CCT7, CD163, CD27, CENPE, CENPU, CES1, CLDN10, CMYA5, CNN3, COL5A1, CRLF1, CST7, DAP3, DDX3X, DLK1, DMKN, DNAJC9, DNAL4, EIF1AX, EMP1, ENAH, F5, FBP1, FOXA2, FRMD5, GUCY1A1, H2AC25, HASPIN, HEMGN, HOXD8, HPCAL1, HRK, ID2, IDS, IFT80, IGF2R, IL17RB, IMPA1, INHBB, ITM2A, KIAA1549L, KLRB1, KYAT3, LAMB1, LCK, LYSMD2, MAD2L1, MAF, MCF2L, MGAT4A, MTERF4, MYL1, NCALD, NIPAL1, NKX2-1, NOSIP, P2RY10, PAQR8, PCMT1, PICALM, PITX1, PLEKHF1, PLIN2, PTPRD, RAP1A, RBM14, RBPMS2, RIIAD1, SCIMP, SEMA4A, SIRPA, SLC14A1, SLC29A1, SLITRK4, SMAD1, STAP1, TAGLN2, TAL1, TFDP2, TFRC, TMEM156, TMEM176B, TRAF1

Column: 41467_2017_212_MOESM4_ESM.xlsx-Hematlas-Genesets-TDGF1
Caption: to compute the associations of each ncRNA with over 6000 gene sets18 (Supplementary Data **3**)  Supplementary Data 3
Genes (97): ABLIM1, ADCY6, ADM, AKR1C2, ALOX5AP, ANLN, ASB9, BRWD1, CAT, CAV1, CCL14, CCT8, CD52, CDC50B, CFP, CLMN, CMAS, CNKSR1, COBLL1, COL1A2, CRHBP, CRHR1, CST7, CTCF, CTSF, DDX46, DLG5, DOK4, DPF3, DST, EGFR, ENG, ENHO, ERG, ESM1, EXT2, F13A1, F5, FES, FFAR2, GEN1, GPR18, HAS1, HBA2, HBZ, HIVEP2, HRK, IQCE, KIF11, KLHL4, KLRC1, LDLRAD4, LGMN, LPCAT2, LRP11, LY96, MTFR2, NDC80, NIBAN3, NMT2, NRIP1, OBSCN, OSBPL1A, PEAR1, PELI1, PKP3, PRAM1, PRTN3, RAB11FIP5, RAPH1, RASSF3, RBM38, REST, ROBO1, RSAD2, RUBCNL, SASH1, SERTAD1, SEZ6, SIRPB2, SIX3, SKAP1, SLC6A15, SLC6A8, SNCG, SORD, SRPK3, SRRT, STXBP5, SYPL2, TNFSF13, TRAF3IP3, TSPOAP1, UGT8, VTI1A, WDR91, WTAP

Column: 41467_2017_212_MOESM4_ESM.xlsx-Hematlas-Genesets-NME2
Caption: to compute the associations of each ncRNA with over 6000 gene sets18 (Supplementary Data **3**)  Supplementary Data 3
Genes (94): ABCC4, AKAP19, AKTIP, ALS2CL, ARHGAP6, B3GALNT1, C18orf54, CACNB2, CBLN2, CCR2, CD27, CD302, CDH2, CDHR1, CDK11B, CDK14, CDK4, CDKN2B, CFP, COL16A1, COPS5, CPT1C, CUTA, CXXC4, DDX52, DST, DTX4, E2F5, EMC9, ERC1, ERG, ERO1B, ESR1, FAM111A, FBXL13, FCRLA, FMNL2, FOXK2, GFRA2, H1-4, H3C11, HAPLN3, HES1, HLA-DOB, HOPX, ICAM4, IFI27, IRX3, KGD4, KIR2DL1, LAMP1, LGALS2, LPA, LRRC27, LRRTM2, LST1, MAOB, MFAP3L, MFHAS1, MMP1, MRC2, MYO6, MYT1, NEFH, NEK2, NHLRC3, NISCH, NSUN7, NT5E, POU4F1, PRSS3, PSAT1, RASA4, RDX, RHOF, RNASE3, RPS6KA2, SHC3, SLAMF7, SOCS2, SORD, SS18, STX3, TAL1, TBX5, TCEA3, TFDP2, TMEM176B, TNFRSF21, TRAF5, TRPM2, ULK1, VEGFC, XCL1

Column: 41467_2017_212_MOESM4_ESM.xlsx-Hematlas-Genesets-RPLP0
Caption: to compute the associations of each ncRNA with over 6000 gene sets18 (Supplementary Data **3**)  Supplementary Data 3
Genes (92): ABCC3, AFG3L2, AGAP3, ANXA2, ANXA5, APBA3, ARHGEF10L, B3GNT7, BCL2L11, BPGM, CBX4, CCR2, CD244, CDC42EP2, CDT1, CELF4, CENPA, CHI3L1, CLEC10A, CNST, CPNE8, CSF3R, CTSG, CXCL14, CXCL2, CXCL5, CXCR1, CXCR3, DENR, DNASE1L3, DTX1, EPHB1, EPHX2, FMO5, FUT4, G2E3, G3BP1, GLRA3, GPM6B, GPR21, GSTM5, HBQ1, HIVEP2, HLA-DQA1, HVCN1, ICOS, IGFBP2, IQSEC2, ITM2B, KLF1, KREMEN1, LHX2, MAGEB1, MAGEF1, MAGI2, MAP7, NEUROD1, NEXN, NKX2-8, P2RX5, PABPC5, PARP12, PISD, PMAIP1, POP5, PPP1R16B, PRSS23, PRTFDC1, RAD51AP1, RASL12, RBM15B, RORA, RPIA, RPL10, RPS19, SESN3, SIT1, SLC11A1, SMARCA1, SNAP23, SOAT1, SRD5A2, STAT5B, TES, TIMP3, TOR3A, TRH, UNC45B, VAPA, VNN2, ZAP70, ZFPM1

Column: 41467_2017_212_MOESM4_ESM.xlsx-Hematlas-Genesets-LIN28A
Caption: to compute the associations of each ncRNA with over 6000 gene sets18 (Supplementary Data **3**)  Supplementary Data 3
Genes (92): ACSL4, ACTN1, ADAM15, ADCY9, ADGRL3, AK2, AKTIP, ANK1, ANKRD9, ARHGEF6, ATP2A1, B4GALNT2, BCL11B, CBX8, CCR6, CD163, CD1B, CD22, CD70, CETN3, CREBL2, CTSW, CYFIP1, DHRS9, DHX36, DLG3, DNASE1L3, DOK2, DPP4, EGF, ERG, ERMP1, ESCO1, FCGR2A, FGGY, FOXG1, G0S2, GAMT, GAS2L3, GPT2, GRIK2, GRN, H2BC5, HLA-DQB1, HMMR, HS6ST2, IFI27L2, IL7R, IMPA2, ITGB3, JAZF1, KLHL14, LEF1, MAP3K9, MAPK8, MARCKS, MDM4, MEF2C, MEPE, MKI67, MPPED2, NDUFB10, NFATC2, NFIA, NMT2, NPHP1, PCMT1, PLAAT2, PLSCR4, PPM1J, PPP2R2B, PRDX6, PRKCH, PROK2, RBPMS, RNF114, RTL4, SCIN, SFRP1, SLC39A4, SLC39A8, SMTN, SPANXB1, SRCIN1, SRGN, TAPBPL, TBXA2R, TBXT, TMOD1, TPM4, UROS, ZBP1

Column: 41467_2017_212_MOESM4_ESM.xlsx-Hematlas-Genesets-HMGA1
Caption: to compute the associations of each ncRNA with over 6000 gene sets18 (Supplementary Data **3**)  Supplementary Data 3
Genes (90): AADACL4, AMACR, ATOX1, B4GALNT4, BBX, BMP2K, CA13, CAPN5, CBX5, CCBE1, CCR7, CD19, CD8B, CD9, CFL1, CHST13, CR2, CRIP3, CYB561, CYTH1, DACH1, DHX9, DMKN, DMTN, EFHC2, ELANE, EMP1, EVA1B, EVL, FCRL1, FGD4, FSTL1, GCA, GLUL, GNPDA1, GPR18, GRB10, H2AC18, HBA2, HEMGN, HLA-G, HPSE, HSPA4, HTATIP2, ICOS, IDH1, IL15, IL1RAPL2, ITM2A, ITPR1, KIR2DL5A, LMTK1, LPXN, MAPK10, MCEMP1, MEIS1, MGST1, MMRN1, MRC2, MS4A6A, NF1, NHP2, PANX2, PDE4DIP, PDGFC, PDZK1IP1, PID1, PLCG2, PLIN2, PLOD2, PROX2, PSD3, RBMS1, SEMA4F, SLC20A1, SLC2A1, SLC30A4, SLC31A2, SNX8, SOX7, SQOR, SRGAP2, STRBP, THBS1, TPD52L1, TRA2A, TTK, TUBB6, WNK3, ZNF385D

Column: 41467_2017_212_MOESM4_ESM.xlsx-Hematlas-Genesets-RSL24D1
Caption: to compute the associations of each ncRNA with over 6000 gene sets18 (Supplementary Data **3**)  Supplementary Data 3
Genes (91): ABHD17A, AKR1C4, ATP1B2, B3GALNT1, B4GALT2, BHLHE40, CA2, CBX4, CCND2, CD300LB, CDCA7, CDKN2C, CENPA, CHCHD1, CHI3L2, CLEC4A, CMTM5, CPNE8, CSGALNACT1, CTF1, CX3CR1, DDX39A, DLG3, DNAJC10, DNMT3B, DOCK5, EFNA1, EIF2AK3, ELOVL6, EYA2, FGF13, FGR, FUCA1, GCSH, GMPR, GPM6A, GPR84, GRIA3, GYPE, HGF, HLA-DRB4, HLF, JAZF1, KAZN, KRT16, LAMP1, LCN2, MAF, MAPKAPK2, MID1, MME, MSRB3, MYL4, NAP1L3, NDUFS6, NMT2, NRIP1, OAS2, OCEL1, OGT, ONECUT2, PILRA, PLEKHG7, POU3F1, PROM1, PSMD5, RHBDF1, RNH1, S100A8, S1PR3, SH2D1A, SIGLEC5, SIX2, SKP2, SLA, SLAMF7, SMOX, SNX10, SOCS2, STX1A, STYK1, SUPT3H, TAF1D, TCF19, THAP9, TLR1, TMC7, TMPO, TRIM5, VPS37B, WFDC1
